Gene lists read by software from the paper's tables and supplementary files (Rummagene). Names were converted to human gene symbols, whatever the organism studied; row order is not kept.

Genes (17): HP, IL12B, IL6, MIF, IL10, TXNL4B, IL4R, HLA-G, TNF, CFH, IL1B, HLA-A, IL12RB1, IL4, HPR, APOL1, CXCL8
Column: pntd.0006300.s001.docx-0-Gene
Caption: KASP assay [26]. A summary of the candidate genes and SNPs is shown in **S1 Table**  Candidate genes included in the study.(DOCX)  Click here for additional data file

Genes (10): HLA-A, IL4, IL6, CFH, IL12B, APOL1, HLA-G, IL10, HPR, MIF
Column: pntd.0006300.s003.docx-0-GENE
Caption: Association results of 65 SNPs with chronic HAT.(DOCX)  Click here for additional data file

Genes (11): CFH, IL6, IL4, APOL1, MIF, HP, IL10, HLA-G, TXNL4B, HPR, IL12B
Column: pntd.0006300.s002.docx-0-GENE
Caption: ratio confidence interval: 0.07–0.48 is very unlikely to be seen in Busoga (Supplementary data **S2 Table**)  Association results of 65 SNPs with acute HAT.(DOCX)  Click here for additional data file

Paper: PMC5844566
